Gene lists read by software from the paper's tables and supplementary files (Rummagene). Names were converted to human gene symbols, whatever the organism studied; row order is not kept.

Genes (5): OLIG2, NF1, SOX2, GAPDH, PTEN
Column: 42003_2019_Article_560.nxml--Gene
Caption: values. Graphs show an average of at least three experiments. All the primers (Table **1**)  Primers used for RT-PCR assaysEGF-RPTENNF1VEGF-AOLIG2SOX2GAPDHPDGF-Rα

Paper: PMC6700082
